Source: Rummagene, which extracts columns of genes from supplementary tables. Genes are given as human symbols even where the study used another organism, and not in the table's order.

Genes (11): ADAM17 BTLA CD200R1 CTLA4 HAVCR2 LAG3 LRIG1 SELPLG THEMIS TIGIT VSIR
Column: 13046_2024_Article_3195.nxml-Table_1-Checkpoints

Genes (7): ARID1A CBLB CD5 PRODH2 PTPN2 RASA2 SOCS1
Column: 13046_2024_Article_3195.nxml-Table_2-Targets

Paper: PMC11437975
